Paper: PMC8253428 (part 1 of 2)
Gene lists read by software from the paper's tables and supplementary files (Rummagene). Names were converted to human gene symbols, whatever the organism studied; row order is not kept.

Column: pone.0254194.s002.xlsx-c0_markers-Unnamed_0
Caption: (log2-fold-change) and percentage of cells that expressed the gene in each cluster were analyzed (**S1 File**)  Differential gene expression profiles in the cluster compared to the other clusters.(XLSX)  Click here for additional data file
Genes (650): ABCA1 ABCC3 ACP3 ACTB ACTN4 ADAM10 ADAM9 ADAMDEC1 AHNAK AIF1 ALCAM ALYREF ANLN ANP32B ANP32E ANXA1 ANXA2 ANXA5 APLP2 APOBEC3B APOC1 APOE ARHGAP11A ARHGDIB ARID5B ARL2 ARMH1 ASAH1 ASAP1 ASF1B ASPH ASPM ATAD2 ATOX1 ATP1B3 ATP2B1 ATP5PF ATP6V1B2 ATP6V1F ATP6V1G1 AURKA AZU1 B4GALT1 BAALC BANF1 BARD1 BARX1 BASP1 BCL2A1 BCLAF1 BID BIK BIN1 BIRC5 BNIP3L BRCA1 BRCA2 BRI3 BRI3BP BSG BST2 BTG1 BTG2 BUB3 BUD23 C1QBP C1orf122 C1orf162 C1orf21 C1orf54 C3orf80 C5AR1 CA2 CACYBP CADM1 CAMK1 CAMK1D CAP1 CAPZA1 CBX3 CBX5 CCL20 CCL3 CCL5 CCNA2 CCNB1 CCNB2 CCNG1 CD14 CD300A CD36 CD37 CD52 CD53 CD59 CD68 CD70 CD82 CD93 CDC20 CDC42EP3 CDCA2 CDCA4 CDCA5 CDK1 CDK6 CDKN2C CDKN3 CDT1 CEBPB CELF2 CENPE CENPF CENPK CENPM CENPU CENPV CENPW CES1 CFD CHCHD2 CHEK1 CHID1 CHMP1B CHODL CHRM3 CIRBP CITED4 CKAP2 CKLF CKS1B CKS2 CLSPN CMC2 CMTM6 CNN2 CNPY3 COL11A1 COL22A1 COL6A1 COL6A2 COL9A2 COMMD3 COPS3 COXFA4 CPNE2 CREG1 CREM CRIP1 CRIP2 CSF1R CSTB CTSB CTSC CTSD CTSG CTSH CTSL CTSS CTSZ CXCL8 CXXC5 CYFIP1 CYSTM1 DBI DCK DCTN3 DDOST DDX17 DDX39A DEK DHFR DIAPH1 DIAPH3 DLGAP5 DMRTA2 DNAJB6 DNAJC1 DNAJC9 DNASE2 DOCK4 DPYSL2 DTYMK DUSP1 DUT DYNC2I2 E2F1 EFHD2 EID1 ELANE ELF1 EMB EMILIN2 ENG ENSA EPRS1 ERH ESCO2 ESYT1 ETS1 EXO5 EXOSC8 EZR FABP5 FAF1 FAM111A FAM111B FANCI FAR2 FBP1 FBXO5 FCER1G FCGRT FEN1 FN1 FNDC3A FRMD4A FSCN1 FTH1 FTL FUS GADD45A GADD45B GAK GAL GAPT GCLC GDF15 GDI2 GGCT GGH GINS2 GLIPR1 GLIS3 GLRX GLUL GMFG GNA15 GNAQ GNG5 GPAA1 GPC3 GPNMB GPX7 GSTO1 GSTP1 GTF2I GTSE1 GYPC H1-10 H2AX H2AZ1 H2AZ2 H2BC12 H3-3A H3-3B H4C3 HAT1 HBEGF HDDC2 HELLS HERPUD1 HIF1A HLA-A HLA-B HLA-C HM13 HMGB1 HMGB2 HMGN1 HMGN2 HMGN3 HMMR HMOX1 HNRNPA1 HNRNPA2B1 HNRNPA3 HNRNPD HNRNPDL HNRNPH1 HNRNPU HOMER2 HOPX HOXA10 HOXA9 HP1BP3 HPCAL1 HSP90B1 HSPB1 ICAM1 ID2 IER2 IFNGR2 IFT25 IGF2R IGFBP2 IGFBP7 IL1B IL1RN ITGAE ITGB1BP1 ITGB3BP ITGB5 ITGB7 ITM2B ITM2C IVNS1ABP JMJD1C JPT1 JUND KCNMB1 KHDRBS1 KIF11 KIF20B KIF22 KIF23 KIF2C KLHDC3 KNL1 KPNA2 KPNB1 KRR1 LACC1 LAMC1 LAMP2 LAPTM4A LAT LAT2 LDHB LGALS3 LGI2 LIG1 LIPA LMAN2 LMNB1 LMO2 LMO4 LRP1 LRP12 LRRFIP1 LSM2 LSM3 LSM4 LSM5 LST1 LTBP1 LTC4S LY6E LY96 LYN MAD2L1 MAD2L2 MAFB MAP3K7CL MAP4K4 MARCKS MARCKSL1 MATR3 MAZ MBNL1 MCM3 MCM4 MCM5 MCM6 MCM7 MDH1 MELTF METRNL MFSD12 MINDY2 MIS18BP1 MKI67 MLPH MMP8 MMP9 MND1 MRPL37 MSR1 MSRA MT1E MT1X MT2A MTSS1 MYBL2 MYBPH MYCBP2 MYO6 MYOZ1 MZT1 MZT2A MZT2B NAP1L1 NASP NCAPD3 NCAPG NCK2 NDC80 NDUFB11 NDUFS2 NINJ1 NPC2 NPL NR3C1 NREP NRGN NRP1 NT5DC2 NT5E NUCB2 NUCKS1 NUDT1 NUDT5 NUF2 NUMA1 NUSAP1 OAF OAZ2 OGFRL1 ORC6 OSBPL8 PA2G4 PARP1 PAXX PBK PBX3 PCBP2 PCLAF PCM1 PCNA PDLIM1 PFN1 PHF10 PHF19 PHGDH PHIP PHLDA1 PIK3R1 PILRA PINLYP PKIB PLAC8 PLAUR PLD3 PLD4 PLIN2 PLK1 PLPPR3 PMAIP1 PNISR PNN PNOC POLD4 POLR2K PPFIBP1 PPIC PPIH PPM1G PRC1 PRDX6 PRKDC PRTN3 PSIP1 PSMB8 PSMB9 PSME2 PSTPIP1 PTCRA PTGES3 PTGS1 PTK2B PTMA PTMS PTPN12 PTPN7 PTTG1 PYCR2 QSOX1 RAB13 RAB31 RAB5C RAD21 RALA RAMP1 RAN RANBP1 RASAL2 RBBP7 RBM47 RBMX RBX1 RCAN1 REEP3 RFC4 RGCC RGS1 RGS10 RGS16 RGS2 RIMS3 RNASE1 RNASEH2A RNASEH2B RND3 RNF13 RNF130 RNF149 RNF5 RNPS1 RPA3 RPL36AL RPL37A RPL39L RPN2 RRM1 RRM2 S100A10 S100A11 S100A4 S100A8 S100A9 SAC3D1 SAE1 SASS6 SAT1 SATB1 SCAF11 SCARB2 SCCPDH SCG5 SENP6 SERPINE2 SERPINF1 SERPINI1 SGK1 SGO1 SGO2 SHCBP1 SIGLEC15 SIRPA SIVA1 SKA2 SLAMF8 SLBP SLC11A1 SLC25A5 SLC31A2 SLC38A1 SLC39A10 SLC4A7 SLC7A8 SLC8A1 SMC1A SMC2 SMC3 SMC4 SMIM19 SMYD3 SNRNP25 SNRPA SNRPC SNRPE SNRPG SNX10 SOD2 SORL1 SORT1 SPC25 SPHK1 SPN SPP1 SQLE SRGN SRP9 SRSF2 SRSF3 SRSF7 SSBP3 SSBP4 ST3GAL4 STING1 STMN1 STX12 SUB1 SUN2 SUPT16H SUZ12 SYTL3 TAC4 TACC3 TAGLN2 TCF12 TCIRG1 TDO2 TECR TENT5A TEX11 TEX30 TEX9 TFPT TGFBI TGFBR1 TIMP1 TIMP2 TK1 TLR2 TMEM106C TMEM109 TMEM158 TMEM160 TMEM255A TMEM258 TMPO TMTC1 TNFRSF1B TOP2A TPM2 TPR TPX2 TRA2B TRAPPC6A TREM2 TRPM4 TSPO TTF2 TTK TUBA1B TUBB TUBB4B TUBB6 TYMP TYMS TYROBP U2AF1 UBA5 UBB UBE2C UBE2S UBE2T UCHL5 USP1 VDAC3 VEGFC VSIR WDR83OS WNK1 XRCC6 YWHAH ZDHHC12 ZNF684 ZWINT

Column: pone.0254194.s002.xlsx-c1_markers-Unnamed_0
Genes (545): ACP3 ACTN4 ADAM10 ADAM9 ADAMDEC1 AHNAK AIF1 ANP32B ANP32E ANPEP ANXA1 AOC1 AP2S1 APOBR APOC1 APOC2 APOE ARHGDIB ARID5B ARL6IP1 ARLN ARMC9 ARMH1 ARPC1B ARPC4 ASAH1 ASAP1 ASF1B ASPH ASPM ATAD2 ATP1B3 ATP2B1 ATP5IF1 ATP6V1B2 ATRAID AURKA AZU1 B2M B4GALT1 B4GALT3 BAALC BARX1 BCL2A1 BEX3 BID BIRC5 BLVRB BRCA1 BSG BST2 BTG2 BTG3 BUD23 C1orf21 C3orf80 C5AR1 CACYBP CALR CAMK1 CAMK1D CAP1 CAPG CAPNS1 CBX5 CCL3 CCL5 CCNA2 CCNB1 CCNB2 CCNDBP1 CCNY CD14 CD151 CD36 CD37 CD52 CD63 CD70 CD81 CD99 CDC20 CDCA2 CDK1 CDK6 CDKN1A CDKN2C CDKN3 CEBPB CELF2 CENPE CENPF CENPM CENPU CENPW CES1 CFD CHCHD10 CHI3L1 CHID1 CHRM3 CKS1B CKS2 CLSPN CMTM6 CNPY2 CNPY3 COL11A1 COL6A1 COL6A2 COL6A3 COL9A2 COMMD3 COMT COXFA4 CPNE2 CREG1 CRELD1 CREM CRIP2 CSF1R CST3 CSTB CTPS1 CTSB CTSC CTSD CTSL CUX1 CXADR CXCL8 CYBA CYBB CYCS CYSTM1 DAD1 DBI DDOST DDX17 DEK DENND1B DGKH DHFR DLG3 DLGAP4 DLGAP5 DNAJC1 DNAJC4 DNAJC9 DNASE2 DNMT1 DOCK8 DPEP1 DPM3 DPYSL2 DTYMK DUSP1 DUSP10 DUT EEF1B2 EID1 EIF4EBP1 ELF1 EMB EMC10 EMILIN2 ENO1 ERGIC3 ERP44 ESCO2 ETS1 EZH2 FABP4 FABP5 FAM111A FAM111B FANCI FAR2 FBP1 FBXO32 FBXO5 FCER1G FCGR1A FEN1 FIS1 FKBP2 FKBP8 FMNL2 FN1 FTH1 FTL FYB1 GAL GAPDH GAPT GLIPR1 GLO1 GLUL GMFG GNAQ GNAS GPAA1 GPC3 GPNMB GPSM3 GSN GSTO1 GTF2I GTSE1 H2AX H2AZ1 H3-3A H4C3 HCST HDAC5 HDAC9 HES4 HIF1A HIP1 HLA-A HLA-B HLA-C HLA-E HM13 HMGB1 HMGB2 HMGB3 HMGN2 HMGN3 HMMR HMOX1 HNRNPAB HOMER2 HOPX HOXA10 HOXA9 HSP90AA1 HSP90B1 HSPA8 HSPB1 HSPD1 HSPE1 HSPH1 ICAM1 ID2 IDS IFI6 IFITM2 IGF2BP2 IGFBP2 IGFBP3 IGFBP7 IL1B IL1RN ITGB1 ITGB1BP1 ITGB2 ITM2B IVNS1ABP JMJD1C JPT1 JUN JUP KDM4A KIF11 KIF20B KIF23 KIF2C KPNA2 KPNB1 KRR1 LACC1 LAMP1 LAT LDHA LDHB LGALS3 LIMD2 LIPA LMAN2 LMO2 LMO4 LPGAT1 LPL LRP10 LRPAP1 LRRFIP1 LSP1 LST1 LTBP1 LTC4S LY6E LY96 MAD1L1 MAD2L1 MAFB MAP3K7CL MAP4K4 MARCKS MARCKSL1 MBNL1 MCM3 MCM4 MCM7 MEF2C MELTF MGST1 MID1IP1 MINDY2 MKI67 MLPH MMP14 MMP17 MMP9 MND1 MRC2 MSR1 MT1E MT1X MT2A MTSS1 MXD4 MYBL2 MYCBP2 MYDGF MYL12B MYL9 MYO6 MYOZ1 N4BP2L2 NAA20 NAP1L1 NASP NCAPG NCF1 NCK2 NDC80 NDUFS2 NENF NETO2 NICOL1 NINJ1 NMB NPC2 NR3C1 NRGN NRP1 NT5DC2 NTAN1 NUCB1 NUCB2 NUDT14 NUDT5 NUF2 NUPR1 NUSAP1 OAF OCIAD1 OGFRL1 ORAI3 ORC6 OS9 OSBPL8 OSTF1 PA2G4 PABPC4 PACSIN2 PAICS PBK PBX3 PCLAF PCM1 PCNA PCSK6 PDCL PDIA3 PDIA6 PDLIM7 PEA15 PHF10 PHF19 PHIP PHLDA1 PIGT PIK3R1 PKIB PKM PLAC8 PLAU PLAUR PLD4 PLIN2 PLIN3 PLK1 PLXDC2 PNISR PNOC POLD4 PPCS PPIB PPIC PRC1 PRDX4 PRDX6 PRKDC PTGS1 PTK2B PTPN14 PTPRC PTTG1 QSOX1 RAB11FIP1 RAB32 RABAC1 RAD21 RAMP1 RAN RANBP1 RASA1 RASAL2 RCAN1 REEP3 RFXANK RGCC RGS1 RGS16 RGS2 RHEB RIMS3 RNASET2 RND3 RNF130 RPA3 RPL36AL RPL37A RPN2 RPS12 RPS16 RPS18 RPS19 RRAGD RRM1 RRM2 RTN2 RTN4 S100A10 S100A4 S100A6 S100A9 SAT1 SATB1 SCG5 SCPEP1 SDC2 SENP6 SERF2 SERPINE2 SERPINI1 SH3BGRL SH3BGRL3 SH3KBP1 SLAMF8 SLC39A10 SLC8A1 SMC2 SMC4 SMIM19 SNRPA1 SNX10 SNX4 SOD2 SPC25 SPHK1 SPOCD1 SPP1 SPRY2 SQLE SRGN SRP14 SSBP3 SSBP4 SSR4 STING1 STMN1 SUN2 SYTL2 SYTL3 TAC4 TACC3 TAGLN2 TAPBP TCF12 TCF4 TCIRG1 TDO2 TENT5A TEX11 TEX9 TGFB1 TK1 TLE4 TLN1 TM2D1 TMEM179B TMEM59 TMPO TMTC1 TNFRSF1B TNNT1 TOMM40 TOP2A TPP1 TPX2 TRAPPC1 TRAPPC6A TREM2 TRIB1 TSPO TUBA1B TUBA1C TUBA4A TUBB TUBB4B TUBB6 TYMS UBA5 UBB UBE2C UBE2F UBE2S UBE2T UNC5B UQCC2 USP1 VAMP2 VAMP8 VAV3 VEGFC VKORC1 VPS28 WDR83OS WNK1 YPEL3 ZNF706 ZWINT

Column: pone.0254194.s002.xlsx-c2_markers-Unnamed_0
Genes (271): ACP3 ADAMDEC1 ANP32B ANP32E APBB1IP ARID5B ARMH1 ASAH1 ASF1B ASPM ATAD2 ATF3 AURKA AZU1 BASP1 BBOX1 BIRC5 BRCA1 BRI3 BTG3 BUB3 CALM2 CALR CAMK1 CAPG CBX3 CBX5 CCL5 CCNA2 CCNB1 CCNB2 CCND3 CD14 CD52 CD63 CD68 CD70 CD82 CD83 CDC20 CDCA2 CDK1 CDKN2C CDKN3 CDT1 CEBPD CENPE CENPF CENPM CENPU CENPW CHEK1 CHI3L1 CKAP2 CKS1B CKS2 CLEC11A CLSPN CNIH4 COL9A2 CSTB CTPS1 CTSB CTSC CTSG CTSH CYBB CYP1B1 DAB2 DEK DHFR DHRS3 DLGAP5 DNAJC9 DNMT1 DTYMK DUT DYNC2I2 E2F1 ELANE ESCO2 FABP4 FABP5 FAM111A FANCI FAR2 FBXO5 FCGRT FDPS FEN1 FKBP2 FMNL2 FN1 FOS FUS GADD45A GAL GGH GLO1 GPAA1 GPNMB GRN GTSE1 GYPC H1-10 H2AX H2AZ1 H2AZ2 H4C3 HMGA1 HMGB1 HMGB2 HMGB3 HMGN2 HMMR HNRNPA2B1 HNRNPD HOMER2 HSP90B1 IFNGR1 IFT25 IL1B ITGB1 ITGB1BP1 ITGB7 ITM2B ITM2C IVNS1ABP JUNB KIF11 KIF20B KIF23 KIF2C KLF3 KNL1 KPNA2 KRR1 LGALS1 LGALS3 LGALS9 LMAN2 LMNB1 LMO4 LPL LTBP1 LY6E MAD2L1 MARCKS MCEMP1 MCM3 MCM4 MCM7 MINDY2 MIS18BP1 MKI67 MLPH MMP1 MMP9 MND1 MS4A7 MT1E MT1X MT2A MYBL2 MYBPH MYO1E MZT2B NASP NCAPD3 NCAPG NDC80 NMB NUCB2 NUCKS1 NUDT5 NUF2 NUPR1 NUSAP1 ORC6 PABPC4 PAXX PBK PCLAF PCNA PEPD PKM PLD3 PLK1 PNOC PNRC1 PPIB PRC1 PRKDC PRTN3 PSIP1 PSMB9 PSMC3 PTGS1 PTMA PTPN7 PTTG1 RABL6 RAD21 RAMP1 RAN RANBP1 REEP3 RGCC RGS1 RGS16 RGS2 RNASET2 RPA3 RPL13 RPL39 RPN2 RRM1 RRM2 S100A16 S100A6 S100A9 SCG5 SDC2 SERPINF1 SGK1 SGO2 SHCBP1 SIVA1 SKA2 SMC2 SMC3 SMC4 SNRPG SOX4 SPC25 SPCS3 SQSTM1 SSBP4 ST3GAL4 STMN1 TDO2 TECR TENT5A TGFB1 TIMP1 TK1 TMEM106C TMPO TOP2A TPI1 TPM2 TPX2 TRPM4 TSC22D1 TTK TUBA1B TUBA1C TUBA4A TUBB TUBB4B TUBB6 TYMS UBE2C UBE2S UBE2T USP1 UTRN VAT1 VEGFC ZDHHC12 ZWINT

Column: pone.0254194.s002.xlsx-c3_markers-Unnamed_0
Genes (837): ABCA1 ACAT2 ACOT7 ACTL6A ACYP1 ADAM15 ADAM9 ADSS2 AGPAT5 AHCY AHNAK AIDA AKIRIN2 ALKBH7 ALYREF ANAPC11 ANKRD9 ANLN ANP32B ANP32E ANXA2 ANXA4 AP2S1 APOBEC3B ARHGAP11A ARID5B ARL4A ARL6IP6 ARMC1 ARMC9 ARPC5L ASAH1 ASF1B ASPM ASRGL1 ATAD2 ATAD3A ATAD5 ATF5 ATP5MC1 ATP6V0E1 ATP6V1F AURKA AURKB AZU1 BANF1 BARD1 BAX BAZ1B BCL2A1 BCL2L12 BCLAF1 BHLHE22 BID BIN1 BIRC5 BLM BNIP3L BRCA1 BRCA2 BRD7 BRI3 BRI3BP BRIP1 BRIX1 BTG1 BTG3 BUB1 BUB1B BUB3 C1orf35 C21orf58 C5AR1 C5AR2 C9orf40 CACYBP CADM1 CALM2 CALU CAMTA1 CAPG CARHSP1 CBX3 CBX5 CCDC14 CCDC34 CCL5 CCNA2 CCNB1 CCNB2 CCND1 CCND3 CCNE1 CCNE2 CCNF CCP110 CCT2 CCT5 CCT6A CD14 CD36 CD37 CD68 CD70 CDC20 CDC25A CDC45 CDC6 CDCA2 CDCA3 CDCA4 CDCA5 CDCA7L CDCA8 CDK1 CDK2 CDK4 CDK5RAP2 CDKN1A CDKN2C CDKN2D CDKN3 CDT1 CDV3 CEBPD CENPA CENPE CENPF CENPH CENPK CENPL CENPM CENPN CENPP CENPQ CENPU CENPW CEP152 CEP295 CEP55 CEP57 CEP57L1 CEP78 CFAP20 CFD CGAS CHAF1A CHAF1B CHCHD2 CHEK1 CHI3L1 CHMP1B CIP2A CISD2 CIT CITED2 CITED4 CKAP2 CKAP2L CKAP5 CKLF CKS1B CKS2 CLN6 CLNS1A CLSPN CMC2 CMSS1 COMMD4 COPRS COPS3 COQ2 CORO1B COX5A CPAP CREBRF CREM CSE1L CSPG4 CSTB CTCF CTDSPL2 CTNNAL1 CTNNB1 CTPS1 CTSB CTSD CTSL CTSS CYB5A CYCS CYFIP1 CYSTM1 DAB2 DBF4 DBI DCK DCTPP1 DDX11 DDX39A DDX46 DEGS1 DEK DEPDC1 DERL3 DHFR DHX9 DIAPH3 DKC1 DLGAP5 DNAJC9 DNMT1 DONSON DPM2 DSCC1 DSN1 DTL DTYMK DUSP1 DUT DYNC2I2 E2F1 E2F8 EBP ECI1 EIF1AX EIF2S1 EIF2S2 EIF3G EIF4EBP1 EMILIN2 EMP2 EMP3 ENO1 EPRS1 ERGIC2 ERH ESCO2 ETHE1 EXO1 EXO5 EXOSC8 EXOSC9 EZH2 EZR FABP4 FABP5 FADS1 FAM111A FAM111B FAM20C FANCA FANCD2 FANCG FANCI FBXO5 FCER1G FDPS FEN1 FH FN3KRP FOS FOXM1 FOXO3 FTH1 FTL FUS G3BP1 GADD45A GAMT GCLC GCSH GGCT GGH GINS1 GINS2 GINS4 GLRX GMNN GMPS GPN3 GPNMB GPX1 GRINA GRN GSTP1 GTF3C5 GTSE1 GYPC H1-10 H1-2 H1-3 H1-5 H2AC20 H2AX H2AZ1 H2AZ2 H4C3 HACD3 HADH HAT1 HAUS1 HAUS2 HAUS6 HDAC2 HEBP2 HELLS HES4 HINT2 HIRIP3 HJURP HLTF HMGB1 HMGB2 HMGN1 HMGN2 HMGXB4 HMMR HMOX1 HNRNPA0 HNRNPA1 HNRNPA2B1 HNRNPA3 HNRNPAB HNRNPD HNRNPDL HNRNPF HNRNPH1 HNRNPR HNRNPU HP1BP3 HPCAL1 HPRT1 HSP90AA1 HSPA14 HSPD1 HSPE1 HTATSF1 HYI IARS1 ICMT IDH2 IER5 IFI27L1 IFT25 IL1B IL4I1 ILF2 ILF3 IMMT IPO5 IPO7 IPO9 IQGAP3 ISG15 ITGB1BP1 ITGB3BP JPT1 JUND KDM5B KHDRBS1 KHSRP KIF11 KIF14 KIF15 KIF20B KIF22 KIF23 KIF2C KIF4A KIFC1 KLHL42 KNL1 KPNA2 KPNB1 KRR1 LACC1 LACTB LAPTM4A LDHA LGALS1 LGALS3 LGALS9 LIG1 LIMD2 LIMS1 LMF2 LMNB1 LPAR6 LRR1 LRRCC1 LSM2 LSM3 LSM4 LSM5 MAD2L1 MAD2L2 MAFB MAGOHB MAP1LC3B MARCKS MARCKSL1 MASTL MATR3 MAZ MBD2 MBD3 MCL1 MCM10 MCM2 MCM3 MCM4 MCM5 MCM6 MCM7 MDM2 MEA1 MELK MESD METRNL MID1IP1 MIS18A MIS18BP1 MKI67 MMD MMP9 MMS22L MND1 MPC2 MPG MRM2 MRPL11 MRPL13 MRPL17 MRPL18 MRPL37 MRPS16 MS4A7 MSH2 MSH6 MSR1 MT2A MTF2 MTFR2 MTHFD1 MTHFD2 MTRFR MTSS1 MXD3 MXD4 MYBL1 MYBL2 MYL12A MYL9 MYO19 MYO1E MZT1 MZT2A MZT2B NAA38 NABP1 NABP2 NACA NAE1 NAP1L1 NAP1L4 NASP NCAPD3 NCAPG NCAPG2 NCAPH NCAPH2 NDC1 NDC80 NDUFA6 NETO2 NFATC2IP NFIC NIBAN1 NME1 NME4 NONO NOP10 NOP56 NOP58 NPM1 NR2C2AP NRGN NSD2 NSD3 NUCB2 NUCKS1 NUCLEOLIN NUDC NUDT1 NUDT15 NUDT21 NUDT5 NUF2 NUMA1 NUP107 NUP155 NUP210 NUP50 NUP54 NUP62 NUP85 NUSAP1 NXT1 ORC3 ORC6 OXCT1 PA2G4 PAFAH1B3 PAICS PAQR4 PARK7 PARP1 PARP2 PAXX PBK PCBP2 PCLAF PCMT1 PCNA PDAP1 PDCD5 PDLIM2 PGAM1 PGLS PGP PGRMC1 PHF19 PHGDH PIGX PIH1D1 PIN1 PKMYT1 PLAUR PLD3 PLEKHJ1 PLIN2 PLK1 PMAIP1 PMF1 PMM1 PNN PNRC1 POC1A POLA2 POLD2 POLD3 POLD4 POLE POLE3 POLE4 POLQ POLR2D POLR2H POLR2K POLR3K POP7 PPCS PPIA PPIG PPIH PPM1G PPP5C PRC1 PRDX2 PRIM1 PRIM2 PRKDC PRPS2 PRR11 PRRG4 PRTN3 PSIP1 PSMA7 PSMB9 PSMC3 PSMC3IP PSMC5 PSMG1 PSMG2 PSMG3 PTBP1 PTCRA PTGES3 PTMA PTPN7 PTTG1 PUF60 PXMP2 QPRT RAB13 RAB31 RABAC1 RABL6 RACGAP1 RAD21 RAD23A RAD51 RAD51AP1 RAD51C RAD54L RALA RALY RAN RANBP1 RB1CC1 RBBP4 RBBP7 RBBP8 RBL1 RBM17 RBMX RCAN1 RDX RECQL4 RFC1 RFC2 RFC3 RFC4 RFC5 RGCC RGS2 RHEB RHOC RIF1 RIMS3 RIT1 RMI1 RNASEH2A RNASEH2B RNASEH2C RND3 RNF13 RNF130 RNF7 RNPS1 RPA1 RPA2 RPA3 RPL39L RPP30 RRAS RRM1 RRM2 RTN3 RUSC1 S100A11 S100A6 S100A9 SAC3D1 SAE1 SAMD1 SAP30 SASS6 SAT1 SCCPDH SDCBP SEPTIN11 SERBP1 SERPINB1 SET SF3A2 SF3A3 SFT2D1 SGK1 SGO1 SGO2 SH3BGRL3 SHCBP1 SHMT2 SIVA1 SKA1 SKA2 SKA3 SLBP SLC16A1 SLC1A5 SLC20A1 SLC25A5 SLC2A1 SLC2A4RG SLC43A3 SLC71A2 SLF2 SMAP2 SMC1A SMC2 SMC3 SMC4 SMCHD1 SNRNP25 SNRNP70 SNRPA SNRPA1 SNRPB SNRPD1 SNRPD3 SNRPE SNRPG SNX6 SNX9 SOX4 SPAG5 SPATA33 SPC24 SPC25 SPCS2 SPCS3 SPDL1 SPI1 SQSTM1 SRGN SRM SRP9 SRPK1 SRRM1 SRRM2 SRRT SRSF10 SRSF11 SRSF2 SRSF3 SRSF4 SRSF7 SSRP1 ST3GAL4 STIL STMN1 STX4 SUMO2 SUPT16H SUZ12 SVIP TACC3 TAF15 TAX1BP1 TCERG1 TCF19 TCP1 TDO2 TECR TEDC1 TEX30 TFDP1 THRAP3 TIMELESS TIMM10 TIPIN TK1 TLN1 TMED9 TMEM106C TMEM109 TMEM160 TMEM97 TMPO TNFRSF1B TOE1 TOMM40 TOP2A TOPBP1 TOR3A TPGS2 TPI1 TPM2 TPM3 TPP1 TPR TPRKB TPST2 TPX2 TRA2B TRAF3IP3 TRAF4 TREM2 TRIM28 TRIP13 TRIR TRPM4 TTF2 TTK TUBA1B TUBA1C TUBA4A TUBB TUBB4B TUBB6 TUBG1 TXNL4A TYMP TYMS TYROBP U2AF1 U2SURP UBA2 UBC UBE2C UBE2F UBE2I UBE2S UBE2T UBR7 UBTF UCHL5 UFD1 UNG UPF3B UQCC2 USP1 USP48 VAT1 VBP1 VDAC3 VPS28 VPS29 VRK1 WDHD1 WDR76 WEE1 XPO1 XRCC5 XRCC6 YEATS4 YPEL5 YWHAH YWHAQ ZDHHC12 ZFAND6 ZFP36 ZNF281 ZNF684 ZWINT

Column: pone.0254194.s002.xlsx-c4_markers-Unnamed_0
Genes (517): ADAM9 ADAMDEC1 AGT AHCYL1 AK1 ALCAM ALKBH7 ALOX5AP ANLN ANP32B ANP32E ANPEP ANXA11 ANXA5 APOBEC3B APOE ARHGAP11A ARHGAP11B ARID3A ARL6IP1 ARMC9 ASAH1 ASPM ATF3 ATOX1 ATP5F1B ATP5MC1 ATP5MC3 ATP5PB ATP6V0E1 ATP6V1F ATP6V1G1 AURKA AZU1 B4GALT1 BANF1 BARD1 BAZ1B BCL2A1 BCL2L12 BID BIRC5 BNIP3L BRI3 BSG BUB1 BUB1B BUB3 C5AR1 CA2 CAB39 CACYBP CADM1 CALM1 CALM2 CAMK1 CAPZA1 CBR3 CBX3 CBX5 CCDC18 CCL3 CCNA2 CCNB1 CCNB2 CCNF CCSAP CCT5 CCT7 CD14 CD300A CD47 CD52 CD68 CD70 CD82 CDC20 CDCA2 CDCA3 CDCA8 CDK1 CDK5RAP2 CDKN2C CDKN3 CEBPD CENPA CENPE CENPF CENPL CENPM CENPN CENPW CEP55 CEP57L1 CFD CHCHD2 CHD4 CHD9 CHEK1 CHMP1B CHST11 CIT CKAP2 CKAP2L CKAP5 CKB CKS1B CKS2 CMC2 CNIH4 CNN2 COMMD3 COTL1 COX5B COX7A2 COX8A CPNE2 CRABP2 CREM CSNK2B CST3 CSTB CTSA CTSB CTSC CTSD CTSL CTSS CTSZ CXCL8 CXXC5 CYB561A3 CYBB CYC1 CYCS CYP19A1 CYTIP DBF4 DCAF7 DCTN3 DCXR DDX39A DECR1 DEK DEPDC1 DIAPH3 DLGAP5 DNAJC1 DPYSL2 DTYMK DUSP1 DYNC2I2 DYNLL1 DYNLT1 DYNLT3 EEF1A1 EFHD2 EGR2 EIF4G2 ELANE EMILIN2 EMP3 ENC1 ENSA EPRS1 ERH EXO5 EXOSC8 EZR FABP5 FBXO32 FCER1G FCGR1A FCGRT FDPS FGFR1 FLNA FOS FOXM1 FSCN1 FTH1 FTL G0S2 GADD45A GAL GAMT GDF15 GGH GGNBP2 GPAA1 GPC3 GPC4 GPNMB GPR183 GPSM2 GPX1 GRK6 GRN GTF2A2 GTSE1 GYPC H2AX H2AZ1 H2AZ2 HAGH HDGF HEBP2 HINT2 HIVEP3 HLA-DRB1 HMG20B HMGA1 HMGB1 HMGB2 HMGB3 HMGN1 HMGN2 HMGN3 HMMR HMOX1 HNRNPA1 HNRNPA2B1 HNRNPA3 HNRNPH1 HNRNPH3 HOMER2 HP1BP3 HSD17B11 HSPB1 HYI HYLS1 IFI27L1 IFNGR2 IGFBP3 IL1B IL1RN IL4I1 ILF2 ISOC2 ITGA5 ITGB1BP1 ITGB3BP IVNS1ABP JPT1 JUNB JUP KCNMA1 KCTD9 KIF11 KIF14 KIF20A KIF20B KIF22 KIF23 KIF2C KIF4A KIF5B KIFC1 KMT5A KNL1 KNSTRN KPNA2 KRR1 LACC1 LAMP2 LAPTM4A LBR LDHA LGALS3 LMO4 LPL LRRFIP1 LSM3 LSM4 LSM5 LY96 MAD2L1 MAFB MAP3K7CL MARCKS MARCKSL1 MID1IP1 MINDY2 MIS18BP1 MKI67 MMP1 MMP9 MND1 MRPL37 MRPL51 MRPS18A MRPS6 MS4A7 MSR1 MSRB2 MT2A MTF2 MYBL2 MYBPH MYO6 MYOZ1 MZT1 MZT2A MZT2B NABP1 NAP1L4 NASP NCAPG NCAPH NDC80 NDUFB11 NDUFB6 NDUFS3 NDUFS6 NEK2 NES NINJ1 NMB NPC2 NREP NRGN NRP1 NT5DC2 NTHL1 NUCKS1 NUDT1 NUDT4 NUF2 NUSAP1 OAF ORC6 PABPC4 PAFAH1B3 PARK7 PARP1 PAXX PBK PCLAF PCMT1 PCSK6 PHF19 PHIP PHLDA1 PIF1 PIMREG PIN1 PKM PLAUR PLEK PLEKHA2 PLIN3 PLK1 PLXDC2 PMAIP1 PNOC POC1A POLR2K POP4 PPIA PPIH PRC1 PRDX2 PRDX6 PRR11 PSMB8 PSMB9 PSMC3 PSMD14 PSMD8 PSME2 PTCRA PTGDS PTGS1 PTMA PTMS PTPN7 PTTG1 QPRT RAB32 RABL6 RAC2 RACGAP1 RAD21 RAN RANGAP1 RASA1 RBM8A RBMX RBX1 RCAN1 REEP3 REEP4 RGCC RGS10 RHEB RHOG RILPL2 RIMS3 RLF RNASET2 RNF13 RNF130 RNF26 RNF5 RPA3 RPL13 RPL23 RPL26 RPL27A RPL28 RPL34 RPL37 RPL39 RPL39L RPS12 RPS18 RSRC2 RUVBL2 S100A16 S100A9 SAE1 SAPCD2 SAT1 SCCPDH SCLT1 SELENON SENP6 SEPTIN7 SERPINF1 SERTAD2 SGO1 SGO2 SHCBP1 SKA2 SLC20A1 SLC25A5 SLC29A1 SLC30A3 SLC7A7 SMC2 SMC4 SMS SNRPA1 SNRPB SNRPC SPAG5 SPATS2L SPC25 SPDL1 SPHK1 SPI1 SPP1 SPTBN1 SQSTM1 SRGN SRP9 SRSF3 SSBP3 ST3GAL4 STMN1 SUB1 SUN2 SWAP70 TACC3 TAGLN2 TCIRG1 TCP1 TDO2 TECR TENT5A TFPT TGFBI TIMM10 TIMP3 TIPE3 TK1 TMEM106C TMEM160 TMPO TMSB4X TNNT1 TOMM40 TOP2A TPI1 TPP1 TPT1 TPX2 TREM2 TRIM54 TSC22D1 TSPAN17 TTK TUBA1A TUBA1B TUBA1C TUBA4A TUBB TUBB4B TUBB6 TUBG1 TXNDC12 TYMS TYROBP UBALD2 UBB UBE2C UBE2F UBE2S UBE2T VBP1 VDAC3 WNK1 XRCC6 YWHAQ ZFP36 ZNF684 ZWINT

Column: pone.0254194.s002.xlsx-c5_markers-Unnamed_0
Genes (773): A2M ABCA1 ABCC3 ABCE1 ABHD12 ABHD17A ACADM ACP3 ACTB ACTN1 ADAM9 ADAMDEC1 ADCK2 ADK AGAP3 AHNAK AIF1 AK2 AKR7A2 ALAS1 ALDH2 ALOX5AP ALYREF ANKRD28 ANP32B ANP32E ANPEP ANXA2 ANXA5 AP2M1 APBB1IP APEX1 APLP2 APOC1 APOE APRT ARL3 ARL6IP5 ARL8B ARMC9 ARMH1 ARPC2 ARRB2 ARRDC3 ASAH1 ASPH ATAD2 ATF3 ATIC ATOX1 ATP1B1 ATP1B3 ATP5MC3 ATP6AP1 ATP6AP2 ATP6V0A1 ATP6V0E1 ATP6V1G1 ATP8B4 AURKA AZU1 B2M B4GALT1 B4GALT3 BARX1 BBLN BCAP29 BCAP31 BCL2A1 BEX3 BHLHE22 BIK BIRC5 BMP8B BNIP3L BRCA1 BRI3 BRI3BP BRK1 BST2 BTG1 C1QBP C1orf54 C5AR1 C5AR2 CA2 CADM1 CALCOCO2 CALM1 CALM3 CALR CAMK1 CARHSP1 CAT CCDC88A CCL3 CCNB1 CCNB1IP1 CCND1 CCND3 CCT5 CCT7 CCT8 CD109 CD14 CD164 CD209 CD300A CD36 CD38 CD47 CD52 CD53 CD55 CD59 CD63 CD70 CD81 CD82 CD9 CD99 CDC20 CDC42EP3 CDKN3 CDT1 CEACAM6 CEBPA CEBPB CELF2 CENPE CENPF CENPV CENPW CES1 CFD CHD1L CHEK1 CHI3L1 CHMP1B CHRM3 CKS1B CLEC11A CLIC1 CLSPN CMC1 CMYA5 CNIH4 COL4A2 COL6A1 COL6A2 COL9A2 COPS3 CORO1A COTL1 CPM CPNE3 CPNE8 CPVL CREM CRYL1 CSF1R CSTA CSTB CTNNB1 CTPS1 CTSA CTSB CTSC CTSD CTSG CTSH CTSL CTSS CTSZ CYCS CYFIP1 CYSTM1 DAB2 DAD1 DBI DCTN2 DCXR DDX39A DDX46 DHFR DHRS3 DHRS4 DHRS7 DHRS9 DIAPH1 DNAJC5B DNAJC9 DNMT1 DPP7 DTL DTYMK DUSP1 DUSP10 DUSP4 DUSP7 DUT DYNLT3 DYNLT5 DZANK1 EAF2 EBPL EDEM3 EDF1 EEF1B2 EGFL7 EIF3A EIF4A1 EIF5A ELANE ELF1 ELOVL1 EMP3 ENG ENO1 EPRS1 EPS8 ETS1 EVA1B EXOSC3 FAAP20 FABP4 FABP5 FAM107B FAM162A FAM89B FAR2 FBXO32 FCGR1A FCGRT FEN1 FERMT2 FES FIS1 FKBP1A FKBP2 FKBP8 FLNA FMNL1 FMNL2 FN1 FOXO3 FRY FTH1 FTL FUS FUT4 FXYD5 FYB1 G0S2 GABARAPL2 GAL GALK1 GAS7 GATM GGCT GINS2 GLIPR1 GLMP GLO1 GLRX GLUL GMFG GNAS GNLY GPNMB GPR160 GPSM3 GRB2 GRINA GRK2 GRN GSTK1 GSTM3 GSTO1 GSTP1 GUK1 GYPC H2AZ1 H2AZ2 H2BC12 HAVCR2 HBP1 HCLS1 HDDC2 HEBP2 HELLS HEXB HINT1 HIPK3 HM13 HMGA2 HMGB1 HMGB2 HMGN1 HMGN2 HMMR HMOX1 HNRNPA1 HNRNPA2B1 HNRNPA3 HNRNPAB HNRNPD HNRNPH1 HNRNPM HNRNPU HOPX HSP90AA1 HSPB1 HSPD1 HYAL3 IARS1 ID2 ID3 IER5L IFI16 IFI6 IFNGR1 IFT25 IGFBP3 IGFBP7 IGSF6 IL17RA IL6R IRAG2 IRF2BP2 IRF8 ISCU ITGA3 ITGA6 ITGAE ITGAL ITGAM ITGAV ITGB1 ITGB2 ITGB5 ITGB7 ITM2B ITM2C JUN JUNB KDELR1 KIF20B KIF22 KLF10 KLF3 KLF6 KRR1 LACC1 LAMP1 LAPTM4A LASP1 LAT LAT2 LGALS3 LILRB4 LIMD2 LIMS1 LIPA LMNB1 LMO4 LPAR6 LPCAT2 LPGAT1 LPL LRG1 LRP10 LRP12 LRPAP1 LRRFIP1 LSM5 LSM7 LSP1 LST1 LTV1 LY86 LY96 LYST LYZ MACF1 MACROH2A1 MAD2L1 MAD2L2 MAGOH MAN1B1 MAP1LC3B MAP4K4 MARCKS MARCKSL1 MBNL1 MCEMP1 MCM10 MCM3 MCM4 MCM5 MCM6 MCM7 MCOLN2 MDH1 MDM4 MEF2A MEF2C MEF2D MELTF METRNL METTL9 MFSD2A MGAT4B MGST1 MGST3 MICAL1 MID1IP1 MIS18BP1 MKI67 MLPH MMP1 MMP14 MMP9 MNDA MPC1 MPC2 MRPL11 MRPL12 MRPL13 MRPL18 MRPL3 MS4A6A MS4A7 MSR1 MSRA MT1E MT1F MT1G MT1X MTSS1 MXD4 MYADM MYB MYBL2 MYCBP2 MYL9 MYLK MYO1E MYO6 MZT2A NAA38 NASP NAV1 NCAPD3 NCF1 NCF2 NCOA7 NCOR1 NCS1 NDUFB9 NDUFS2 NDUFS5 NDUFS6 NEK6 NENF NES NEU1 NFKBIA NHP2 NINJ1 NME1 NOP10 NOP58 NPC2 NPDC1 NPL NPTX1 NQO1 NR4A2 NRDC NRGN NRP1 NSD3 NSMAF NT5DC2 NTAN1 NUCB2 NUCKS1 NUCLEOLIN NUDT14 NXF3 OAZ2 OCIAD2 ODC1 ORC6 P4HB PA2G4 PARVG PCSK6 PDLIM1 PEPD PFDN5 PFKP PFN1 PHACTR3 PHLDA1 PHLDA2 PHLDA3 PINLYP PKM PLA2G15 PLAC8 PLAUR PLD3 PLEKHO1 PLIN2 PLK1 PLPPR3 PNN PNOC PNP PNRC1 POLR2G POLR3K POU2F2 PPA1 PPFIBP1 PPIH PPM1G PPP1CB PPP1R27 PPP2CB PRDX2 PRELID1 PRKCB PRKDC PRMT1 PRPF38A PRPF8 PRR13 PRRG4 PRTN3 PSAP PSMA7 PSMB1 PSMB3 PSME2 PSTPIP1 PTBP1 PTGDS PTGES3 PTGS1 PTMA PTPN7 PTPRE PTPRF PTTG1 PYCARD PYCR2 PYGL QSOX1 RAB27A RAB31 RABAC1 RALA RAMP1 RANBP1 RAP1A RASA1 RASGRP2 RCAN1 RCBTB2 REEP5 RFLNB RGCC RGS1 RGS2 RHOC RIMS3 RNASE2 RNASEH2B RND3 RNF13 RNH1 RPL10A RPL13A RPL18A RPL21 RPL23A RPL26 RPL27 RPL27A RPL3 RPL35 RPL36A RPL4 RPL5 RPS13 RPS18 RPS20 RPS21 RPS23 RPS26 RPS29 RPS5 RPS6 RPS6KA1 RPSA RRAS RSU1 RTN4 RUVBL2 S100A10 S100A11 S100A16 S100A4 S100A6 SAMHD1 SAR1A SARAF SAT1 SATB1 SCARB2 SDC2 SDCBP SEC11C SELENOW SERBP1 SERF2 SERINC1 SERPINB1 SERPINE2 SERPINI1 SFMBT2 SFPQ SFT2D1 SGK1 SH3BGRL SH3BGRL3 SHCBP1 SLC2A1 SLC2A4RG SLC3A2 SLC7A11 SLC7A7 SLC8A1 SLIRP SLPI SMAP2 SMYD3 SNRPA SNRPB SNRPC SNRPD1 SNRPE SNRPF SNRPG SNX10 SNX24 SNX3 SNX6 SNX9 SOD2 SORL1 SOX4 SPAG9 SPATS2L SPG21 SPI1 SPN SPOCD1 SPP1 SQLE SRGN SRSF2 SRSF3 SRSF7 SSBP3 SSR4 ST3GAL3 STING1 STK38L STMN1 STOML2 SUB1 SWAP70 SYF2 SYTL3 TAGLN2 TAPBP TASL TCIRG1 TDO2 TECR TENT5A TEX30 TFPT TGFB1 TGFBI TGFBR1 THSD7A TIFAB TIMP1 TIMP2 TK1 TLE5 TMC6 TMED8 TMEM158 TMEM167A TMEM219 TMEM59 TMPO TMSB10 TNFRSF12A TNS3 TOP2A TPM3 TRIM2 TRPM4 TSC22D1 TSPAN15 TUBA1A TUBA1B TUBB4B TUBB6 TUT4 TXNL1 TYMS TYROBP U2AF1 UBA2 UBALD2 UBASH3B UBB UBC UBE2B UBE2E3 UBE2J1 UBE2S UBE2T UBXN4 UCHL5 UCP2 UQCC2 USF2 USP31 UTP23 UTP6 UTRN VAMP8 VARS1 VAT1 VAV3 VDAC3 VKORC1 VPS25 VRK1 WDR83OS WNK1 YIPF3 YPEL3 YPEL5 YWHAE YWHAZ ZCCHC7 ZEB2 ZFP36L1 ZFP36L2 ZFR ZNF511 ZNG1A ZWINT
